Source: Rummagene, which extracts columns of genes from supplementary tables. Genes are given as human symbols even where the study used another organism, and not in the table's order.

Genes (46): NUP93 PSMD2 GANAB ACSL3 SLC3A2 HSPA5 HSPA1A CCT8 CYP51A1 NUP98 PRKCSH RAB15 POR DNM1L TRIM27 CALR UBXN4 NSDHL ACBD3 ARFGAP1 SRP68 AUP1 CCT2 CCT4 VPS13C CCT7 STIM1 EEF2 VCP AKAP1 FAF2 MAN2A1 VIM PLIN2 RAB3GAP2 CSE1L ESYT1 SPART GCN1 COPB1 UFL1 KPNB1 RINT1 ALDH3A1 ATG2B CANX
Column: pone.0210396.s002.docx-0-Gene
Caption: compared these to our data set and identified 48 known lipid droplet proteins (~9%) (**S2 Table**)  Lipid droplet proteins identified by BioId/DGAT2 biotinylation.(DOCX)  Click here for additional data file

Genes (44): STX5 KIF20B ZW10 LMAN1 RAB3GAP2 SPTBN5 SEC16A PPP6R1 ANK3 RINT1 NEDD8 SEC24B MYH15 GOLGB1 CHML GJA10 FTH1 KIF20A PICALM APOB IGF2R UBC GGA3 DVL2 FTL ARFGAP1 MIA3 SNX5 COPB2 KIF11 KIF16B SYTL1 CLINT1 PREB YWHAE GAPVD1 MAN2A1 DYNC1H1 TSC1 GOLGA2 GOLGA5 ACBD3 COPB1 KIF1B
Column: pone.0210396.s003.docx-0-Unnamed_1
Caption: 3.37 x 10−8 and vesicle-mediated transport (R-HSA-5653656; P Value = 8.57 x 10−9) pathways (**S3**)  Overrepresentation of DGAT2-interacting proteins in Reactome pathway HSA-199991 (Membrane trafficking).(DOCX)  Click here for additional data file

Genes (21): GANAB VCP CANX LMAN1 CALR HSPH1 SEC24B EIF2AK3 HSPA5 PRKCSH RRBP1 PREB WFS1 HSPA1A ATF6 SEC63 NGLY1 NPLOC4 DNAJA1 DNAJB1 SEC62
Column: pone.0210396.s005.docx-0-Unnamed_1
Caption: in the KEGG protein processing pathways in the ER (HSA-04141; P value = 6.75e-09) (**S5 Table**)  Overrepresentation of DGAT2-interacting proteins in KEGG pathway HAS-04141 (protein processing in endoplasmic reticulum).(DOCX)  Click here for additional data file

Genes (47): IGF2R ZW10 NEDD8 CHML STX5 YWHAE SYTL1 MAN2A1 GOLGA2 COPB2 CALR GAPVD1 COPB1 GOLGB1 PREB ACBD3 ANK3 HSPH1 RINT1 DVL2 SEC16A MIA3 PPP6R1 KIF1B KIF20A KIF11 MYH15 GOLGA5 GGA3 KIF20B UBC SNX5 SPTBN5 SEC24B KIF16B TSC1 PICALM LMAN1 ARFGAP1 FTH1 CLINT1 COLEC12 GJA10 RAB3GAP2 DYNC1H1 APOB FTL
Column: pone.0210396.s004.docx-0-Unnamed_1
Caption: 10−8 and vesicle-mediated transport (R-HSA-5653656; P Value = 8.57 x 10−9) pathways (S3 and **S4**)  Overrepresentation of DGAT2-interacting proteins in Reactome pathway HSA-5653656 (Vesicle-mediated transport).(DOCX)  Click here for additional data file

Paper: PMC6322727
